Paper: PMC9744550
Source: Rummagene, which extracts columns of genes from supplementary tables. Genes are given as human symbols even where the study used another organism, and not in the table's order.

Column: GGN2-2-e10035.nxml--Gene_symbol
Caption: their functions in the immune system was found as developmentally regulated in HVC (Table **2**)  Immune system related genes that are developmentally regulated in HVCCD74CD200FAM19A1IFRD1IL16ISG12LY6E‐2
Genes (6): CD200 CD74 IFI27 IFRD1 IL16 TAFA1

Column: GGN2-2-e10035-s006.xlsx-CamK2B-Data_5_Supplementary_Information_RT-qPCR_validation_of_RNA-Seq_results
Caption: 4‐9 animals per age group were used. The RT‐qPCR data are also shown in **Data S5**  Data S5 RT‐qPCR validation of RNA‐Seq results  Click here for additional data file
Genes (12): CD200 CD74 CRIPT GAD2 IFI27 IFRD1 IL16 JADE2 LY6E RAPGEF1 RASGRP1 TAFA1

Column: GGN2-2-e10035-s002.xlsx-Sheet1-Data_7_Supplementary_Information_Sequences_of_RT-qPCR_primes
Caption: All primers were obtained from IDT (Integrated DNA Technology); their sequences are listed in **Data S7**  Data S7 Sequences of RT‐qPCR primes  Click here for additional data file
Genes (14): CD200 CD74 CHRM4 CRIPT DLK1 GAD2 IFI27 IFRD1 IL16 JADE2 RAPGEF1 RASGRP1 TAFA1 UBE2A
